Paper: PMC2757278
Gene lists read by software from the paper's tables and supplementary files (Rummagene). Names were converted to human gene symbols, whatever the organism studied; row order is not kept.

Column: v1.xml-Table_3-Phenotype
Genes (5): CD33, CD34, CD38, PTPRC, TFRC
